Paper: PMC6694630 (part 5 of 7)
Source: Rummagene, which extracts columns of genes from supplementary tables. Genes are given as human symbols even where the study used another organism, and not in the table's order.

Column: 13287_2019_1370_MOESM8_ESM.xlsx-P0-P4-Gene_Symbol
Genes (780): MMD PIM1 ST3GAL5 SERPINF1 TRIM58 OPCML NES CD74 APOE SULF1 MT1F PLEKHG2 MMP1 KLF8 NALF1 KREMEN1 CPVL LYVE1 DOCK4 CCL4 CD59 DAB1 KIF26B LRRC2 ARHGEF26 ADAM10 CCR1 ETHE1 MYH9 CD53 PKP4 COMP ANXA3 COL5A2 WEE1 BCL2 NREP SLAMF7 HBEGF ACTA2 PLVAP CTNNAL1 HAPLN1 PI16 ITGAX CNN1 KRT19 FBN2 TSPAN13 TGFB1 C1orf53 CD4 TNS3 COX7A1 GLIS3 MS4A4A HIBADH NALCN SCD CPA4 SLC16A10 IFIT1 KRT18 S100A9 MYH15 HLA-DRA TINAGL1 EFNB1 CD14 IFI44L PTGER4 PANX1 VSIG4 WNT5A THSD4 BCL6B TNFSF8 CH25H CD28 AVPR1A HAVCR2 BMPER C11orf87 TNFAIP6 TANGO6 HMCN1 HSD17B14 C1QA VASP SEMA3D MMP3 CPA3 SYTL2 SLAMF8 IQGAP2 SEMA6B STEAP1 LRRC25 ITGA4 PTPRC SLC11A1 LRRN4CL NPR3 ENO2 IGF1 ADAMDEC1 GLRB GREM1 OSR2 USP53 SPR ST8SIA4 NRK BMP1 EPG5 AK5 ARHGAP25 SAMD12 TNFRSF1B SIGLEC7 SLC38A4 F2RL2 WSB1 ROBO4 PPBP RASGRF2 PCDHB4 MS4A7 KCNMB1 DCSTAMP KCNE4 KAZALD1 UCP2 PRSS12 ALCAM TNFSF10 GSAP NRROS MYH2 IGSF6 TLR1 FYB1 SIGLEC1 GSDME APOD RAB42 GUCY1B1 CCDC102B DYSF TSPAN15 SDS AVPI1 C1orf162 PLEK MEDAG CXCR4 NFATC2 PLXDC1 ADGRG6 ATXN1 PILRA HCN1 MEST HP ALDH1B1 CHL1 ITPR3 EMCN BIN2 ATP8B1 STEAP2 NPL PITPNC1 DSC2 RDH10 GRAMD2B POPDC3 RRAS2 NETO2 C1QC GPRC5A NRIP3 BEND5 VEPH1 C1orf54 CDH5 MRTFB FLT1 FOXD1 LAMA4 NCKAP1L NCF4 RSPO3 TREM2 STXBP6 ZNF836 THEMIS2 LILRA6 TIPE1 ALOX5 SFRP2 NLRP10 LGI2 ADAMTSL1 HIP1 PCDHB5 KMO RASL12 ADAMTS5 DEPTOR LIF C5AR1 SCIMP CDH10 NOTCH3 RNASE6 RCAN2 TSPAN18 BST1 IFIT3 SUSD2 NEK7 KLF10 KCNK6 TMEM178B TMEM150C EBF2 CRLF1 CLEC5A RIMS1 PTH1R IL2RA MPEG1 SMIM3 EFCAB13 NPY1R SLC1A1 ADAMTS1 ATP10D LYPD6 IL33R RNF122 FAM180A CD93 CYBB TEAD2 TMEM176B IL10RA EDNRB CPM MET BTK KRTAP20-1 BHLHE40 MKX PLXDC2 TGFB1I1 EPSTI1 FOXL1 SLC29A1 FILIP1 LIPG AOAH ZNF22 IFIT2 LMOD1 KYNU PDE1B HCK SIGLEC14 KDELR3 PLAU RASSF2 MPP1 HSPB6 SPP1 C3AR1 NOX4 TEK JAKMIP2 ERBB3 CCL5 PIK3AP1 ADAMTS2 SMAP2 ZNF93 CYRIA PECAM1 COL6A3 CD300LF ASPM IL1RAPL2 GPNMB SKP2 GPR4 DDIT4 COL5A3 SIGLEC9 ELMO1 AARD CXCL5 NMT2 SLC18B1 ARSK ENPEP RGS1 ROBO1 AQP9 GBP4 FAM219A NKIRAS1 IRF8 CYP27A1 SCG2 PDK3 LGMN GFRA1 CLEC7A ANKRD37 IL2RG FABP4 LBR SORBS1 SLC37A2 ANO4 LCP2 CXCL16 LGALS9B PRR15 GPR183 LIMCH1 FZD3 FLG LZTS1 CLIC2 APLN GPRIN3 SLC1A3 HEYL GPR34 PLXNC1 PTK7 ANGPT2 GAREM1 DSP KIRREL3 MANSC1 LOXL4 ADI1 FUCA1 TMEM171 GAMT HNMT ANOS1 ITGB8 DSEL PIK3CG PDLIM1 CD209 RIPOR2 PDE1C ZSWIM4 CD163L1 SULF2 MCTP1 FIBIN ARHGAP20 RNASE1 MAP3K7CL SNX10 NR3C2 HEPH PLA2G2A S100A3 TIAM2 GALNT15 SPMIP4 FMN2 NT5DC2 CCND1 CLDN11 ITGA5 CRISPLD2 SOX4 EPHB2 CNKSR2 TMEM51 ARHGAP29 SNX25 LCP1 SMOX INPP5D LRRC17 BRWD3 CD163 MAFB DGKI MSR1 DOCK5 GGT5 STK26 TRPC4 PALMD CD86 TRIB2 PTPRQ SLC22A3 CALCRL ITGBL1 PLEKHH2 ACP5 FRMPD4 NCKAP5 SEMA3C PDZRN3 MID1 CYP2S1 PLN COL4A1 FGD5 HPGDS POLH WNT2 FAABTP ANGPTL1 OAS2 PRKAA2 HLA-B SLCO2B1 LY86 COL18A1 RGS7BP TEC SYPL2 HLA-DRB4 SUCNR1 ROR1 CLIC6 OSBPL8 TMEM86A ECSCR TRAF5 S1PR1 FOLR2 CASS4 CTSS DPP4 NIPAL3 GPRC5B VWF PARP8 CMKLR1 SECTM1 PREX1 SRPX2 TBC1D2 PCYOX1 PKP2 TDO2 IL18R1 HLA-DPB1 GPC3 SPON1 NPAS2 RAPGEF5 ANGPTL2 SERPINB2 CSF2RA PRELP DPYSL4 DKK1 ENC1 CFAP107 CYP7B1 PAPPA2 MILR1 TYROBP RNF152 AIF1 HLA-C MYOZ2 CAVIN2 FERMT3 C2CD4B PTAFR ZNF676 RASGEF1B SLC4A4 HSD11B2 ADAMTS9 PMEPA1 HLA-DPA1 GIMAP4 RAB3B DNM1 ABAT MGAT4A GRK3 PLA2G7 ATP6V0D2 GAS7 GIPC2 BMP4 STAB1 TREM1 SHTN1 PTPRN SNAI1 ESAM COL15A1 MYO1F PLPP3 CRYAB CD200R1 NTN4 PLBD1 CCL2 DLL4 ADAM33 APOC1 PPL LILRB5 KCTD16 MUC21 S100A4 COPZ2 TOX TNC SPOCK1 DOK5 ADD3 MRC1 BNC1 LURAP1L RUNX2 TMEM106A APCDD1 PRXL2A GUCY1A1 OLFM2 TNFRSF11B OXTR TNXB SCN8A AHNAK2 SLC14A1 GIMAP7 GMFG CD37 SPAG4 XAF1 VEGFA RARRES2 FAM20B SPARCL1 NCF2 MME PCDH1 MBOAT1 ARG2 EDN1 KRT14 IGFBP6 SCN9A FHL3 FHOD3 MLXIP CTHRC1 KRTAP1-5 TGFB3 NTRK3 PGF SEMA5A SLC9A7 OLFML2B DOCK11 ADIRF MXRA5 SERPINA1 BCHE SMURF2 TMEM119 GLRX ANKRD30B PELI1 FGF10 ABCA9 AKAP12 TSPAN33 NIPSNAP3A CD180 DIAPH3 EPGN INAFM1 TES RNASE2 SLC7A8 KLF12 FGF9 BACH2 PRKCA RHOJ CHST1 LAPTM5 EHBP1 CADM3 LYN PELI2 LITAF EIF4EBP1 JUP OAS1 WAS ZNF671 CD84 ITGAM POLR2L VASN GXYLT2 PRICKLE2 GNAO1 FGF5 CEP95 ABCA1 BGN CSF1R HEY2 IRF2BP2 BCL2A1 LSAMP TET1 NOG ETS1 DIPK2B DCHS1 B3GALT2 IL3RA CREB3L1 SCMH1 IL1A KCNK2 RAMP2 FPR1 NLGN1 PTPN6 NIPAL2 TMEM176A FPR3 CDH13 ALDH7A1 PDE3A PAPSS2 SIRPB1 ESM1 PRKAB2 TEAD3 MMP9 FNIP2 JAM2 CD200 ASAP2 PTPRE SVEP1 ADAM19 RAPH1 PTGIS ZNF154 AOC3 GREM2 HS3ST2 ADAMTS4 ZNF404 IVNS1ABP GALNT5 BAMBI EMP1 ALPL REPS2 PLAUR RAB20 CPNE2 RALGPS2 PCDHB6 ANKRD1 PDK1 STARD5 TTYH2 DOCK2 LYZ PDLIM7 MYH1 UCHL1 SPOCD1 KDR RFLNB KIAA0040 ITIH5 FOXP2 NT5E FMO1 CITED2 SSTR1 ARRB2 NID2 OTULINL CAMSAP1 IGFBP5 SYK MDK PRKAR2B SEZ6L2 HAS2 ALOX5AP INHBE HTR2B CCL11 OSBPL3 PAG1 SBSPON CACNA1H HLA-DRB3 PCDHB15 GATM MAP1LC3C COL4A2 ADGRD1 COL3A1 NAALADL2 FCER1G CD40 FRRS1 AGTR1 SGPL1 LTBP1 FMOD ADAP2 CDH6 PREX2 C1QB MYH11 MAP6 AFAP1 TSPAN2 TM4SF18 CLU IFI44 COL5A1 C5orf46 ADCY1 PLEKHG1 STS SLC7A14 SERPINE2 LACC1 ALPK2 RASGRP3 ARHGAP42 CD83 PDE1A CHSY3 FBLIM1 KLF2 MS4A6A EDNRA MERTK MOXD1 LRRN3 NDFIP2 CPED1 PRICKLE1 RNF144A ZNF385A MARK1 PLTP TAB2 CCL8 CORO2B LPP TWIST2 ITPR1

Column: 13287_2019_1370_MOESM8_ESM.xlsx-P0-P5-Gene_Symbol
Genes (819): PRICKLE2 PLEKHG1 BCL6B GRAMD2B SYT15 PRICKLE1 GLIS3 NCF4 ANXA3 GREM1 ADAMTS4 CHST1 MYBL1 MILR1 TLR2 ECT2 DSP USP53 TINAGL1 THEMIS2 NID2 COPZ2 H3C8 PREX1 HACD1 KRT19 GIMAP4 PDZRN3 ALDH7A1 LYZ CD37 OLFM2 PARP8 MET ARG2 FLG FGD5 HLA-DPB1 FNIP2 CD59 TRAF5 ANKRD37 FMO1 CYP2S1 CSF1R NKIRAS1 IGFBP6 NPY1R EDIL3 NOX4 SYPL2 EPSTI1 SOX4 RIPOR2 NTRK3 SLC7A14 OGN TDO2 JAM2 CXCL14 NLRP10 PLCE1 FIBIN PLVAP ABCA1 MID1 STK26 VWF ARSI HLA-DRB4 THSD4 PALMD TGFB1I1 PPL HLA-A ANGPT2 MDK TJP2 GALNT5 SERPING1 FZD6 ELOVL6 HSPA9 TNS3 PTH1R CH25H EPGN VSIG4 GPNMB KRT14 CD14 RSPO3 SEMA5A PTAFR ROR1 KIF26B MME SERPINF1 C5AR1 HLA-C KIF21B VASN IRF2BP2 ENC1 PKP4 UCHL1 CLSTN2 GAMT GRK3 GBP4 IVNS1ABP SLC4A4 IL18R1 HES1 INTS6L TTYH2 ASPM GAS6 PLAU BLNK ENPEP ADI1 RRAS2 TMEM176B AGTR1 HLA-B SMIM3 CNKSR3 FOSB CPM LRRC8D DOCK5 AGPAT4 SELENOP KRTAP1-5 SLC1A3 OXTR ALPL SRPX2 TRIM58 UXS1 SULF1 TMEM150C AP1S3 INHBE INPP5D KDR GHR ITGA5 ARSK VAMP8 TSPAN13 HAPLN1 SSTR1 THBS4 TENM3 CDH5 PDK3 SNAI1 GUCY1B1 CRLF1 NRK ST8SIA4 CD209 ZNF608 C1orf162 GPR34 ADAMTS1 NPL CYBB PAPSS2 LGI2 CD93 ADAMDEC1 SIGLEC9 C3AR1 TENM2 IL33R DSC2 BCL6 AIF1 ARHGAP29 STK32B LGALS9B HCK SPP1 NTN4 CSF2RA RNF152 DKK1 ATP2B1 COBLL1 GPC3 GPRC5B BEND6 MYH2 NCKAP1L PLPP1 NIPAL3 CAVIN2 PLA2G7 FCER1G TMEM178B WNT2 BIN2 FGF10 MSC SPOCD1 GNA15 IGSF6 C1orf53 TM4SF18 PHACTR2 GBP1 BMP6 PKP2 XAF1 TANGO6 HEY2 NAALADL2 ATP6V0D2 CCL2 RASGEF1B CLDN1 DCHS1 ZNF93 GPR4 PKNOX2 CD53 ANO4 PIK3AP1 PDE3A ADAMTS2 LMOD1 LRRC17 SFRP2 LY86 ADD3 LIMCH1 NBPF20 COL5A3 KCNMB1 CD300LF SLC9A7 LCP2 APCDD1 SLC7A8 ITPKB GLRB KIAA1549L CYP7B1 HR CADM3 F2RL2 RNASE6 CCND1 MX2 STAB1 TNFAIP6 AQP9 HLA-DRA LURAP1L OLFML2B GPR183 GIPC2 TRPC4 IL20RA CTNNAL1 COXFA4L2 SLC12A6 PTPRB LITAF CDH6 H1-4 HNMT HEPH SMO JAKMIP2 SVEP1 CXCL3 SIGLEC1 CADPS2 NDFIP2 BMPER ZNF154 ADIRF CCL8 SPTAN1 NIPA1 CD82 ACTA2 PAPPA2 RASGRP3 TMEM171 ITGB8 CCL4 KIAA0040 RALGPS2 NLGN1 IFITM1 HLA-DRB3 ADGRD1 DPP4 NRROS SCN9A TTPA MYH15 RGS7BP LIF GXYLT2 KYNU RFLNB MRTFB MMP12 ERBB3 PLEKHG2 TREM1 CENPN HAVCR2 DAB1 FOLR2 ATP8B1 NTF3 HPGDS WAS CPA3 PDE1C PITPNC1 NCKAP5 GPC6 PTPRN AFAP1 SERPINE2 TNXB SAMD9 FGF5 DOCK2 PRR15 PELI1 DOK5 LRRN3 ESAM CLMN CASS4 ALCAM ALDOC WEE1 BNC1 RNF144A APOE CD83 ETHE1 KCNK2 STS MEDAG DAW1 IL1A NR1D1 BCL2A1 SCN8A CAPN6 HOXA11 PTGIS HSD11B2 BHLHE40 MKX PI16 GFRA1 IFI44L POLR2L ALOX5 PLN BMP2 LAPTM5 ARHGAP42 COL6A2 SUSD2 KRTAP5-4 CPED1 PLXNC1 IGSF21 HERC6 DYSF CKAP2 LRRC25 CCL5 BEND5 ITGA6 DKK2 IL18BP RIMS1 PCDHB4 RASGRP1 ESCO2 OSBPL3 TNFRSF11B GAS7 EPHB2 FBLN7 SKP2 CXCL16 KLF10 EVI5 ADAMTS5 FAM180A MYOZ2 LHX8 PTGER4 FZD3 MEST PTPRC DNMBP IFIT3 CYYR1 SAMTOR BAMBI EPHA4 SLC29A1 CYTL1 EGFL6 ITGBL1 MPP1 ADAMTS9 PCBP3 MYH11 IL1RAPL2 FOXD1 SPOCK1 P2RX7 PRKCA RASSF2 VASH1 GPRIN3 NFATC2 SPRY1 SLCO2B1 CD22 CHL1 BCHE TRIB2 RASGRF2 DOCK11 TLR1 SEMA3D DEPTOR PDE1B SULF2 GAREM1 DYNC2H1 TEAD2 MS4A7 ITPRID2 C5orf46 PDK4 GPR84 AVPI1 CD28 ITPR3 FYB1 GMFG SCD RRAGD CCL11 FAABTP PHC1 IGF1 ENO2 GABBR1 CTHRC1 DMD ASAP2 GALNT16 PLTP LCP1 ECSCR PTGS2 OAS2 GPRC5A TNFRSF1B DSEL HIBADH PTPN6 NALF1 CCL13 ADAP2 COL4A1 RGS1 CD4 C1QB PARM1 KLF8 TREM2 NR3C2 APLN SEMA7A ANGPTL2 ETS1 ANKRD30B CMKLR1 TMEM86A WSB1 SLAMF7 RNASE1 C1QC BMP4 SPARCL1 PRSS12 NCF2 MMP9 PIK3CG PAG1 INAFM1 CD180 TIPE1 FRMPD4 ITGAX HLA-DPA1 PTPRQ MMP13 CXCR4 ATXN1 IL2RA ADAMTSL1 SDK1 PREX2 CYP2U1 CEP95 OPCML HSPB7 EPB41L4A SIGLEC7 GADD45B SPON1 FPR1 CD86 COL6A1 CELA3A S100A4 ARRB2 NPAS2 TNFSF10 TYROBP TSPAN15 MCTP1 OSBPL8 JUP FRRS1 GATM PRKAA2 HAS2 KCNJ2 DPYSL4 DUSP6 TNC CLEC5A SYTL2 ITGAM FPR3 KIRREL3 DGKI STEAP2 CD200R1 PECAM1 SEMA3C GALNT15 FOXP2 IL2RG DLL4 ELMO1 GCA SFRP1 CLCN5 CRISPLD2 LYN PLBD1 NPR3 IGFBP5 C11orf87 CDH10 PTGDR MGLL NMT2 MERTK HMOX1 PCDHB12 B3GALT2 CDH1 GREM2 LAMA4 TWIST2 UPP1 RARRES2 KDELR3 PPP1R3C NALCN HTR2B SEZ6L2 PILRA SYK MS4A4A HBEGF MARK1 CDCA7L ATP10D ALPK2 FHL3 SDS CORO2B PIM1 MPEG1 SMURF2 TBC1D2 FMN2 UCP2 IFI44 COL3A1 VAT1L PDLIM1 CYP27A1 BMP1 CNKSR2 AARD TMEM119 LILRA6 RAMP2 AVPR1A NT5DC2 ALOX5AP SLC11A1 RNASE2 SMOC2 CPNE2 RAB3B LYVE1 EPG5 SLC14A1 RAB42 CPVL SORBS1 KCTD16 SBSPON APOD CLIC6 PCDHB15 SLC38A4 LOXL4 RCAN2 RNF122 ZSWIM4 AHNAK2 ECM2 IRF8 RUNX2 CDH13 ITM2C PTPRE LILRB5 FGF9 CCNA2 CLEC1A INSYN2B SHTN1 FCGR2A SLC37A2 FUCA1 ADAM10 IL10 KCNMA1 SERPINB2 NEK7 COX7A1 DIAPH3 ARHGAP25 GUCY1A1 IL3RA RABGEF1 KCNK6 CD40 DNM1 MYO1F ACP5 DDIT4 HLA-F RASL10B PMEPA1 VEGFA CLEC7A SCG2 LIPG SLC1A1 FERMT3 COL5A2 TRNP1 PLEKHH2 SUCNR1 S100A9 PRELP CALCRL TSPAN2 EMCN CD163L1 EHBP1 LRRN4CL GYG1 KRT18 PRXL2A NETO2 HSPB6 COMP ANKRD1 MAFB IQGAP2 DST MS4A6A MOXD1 TMEM176A ST3GAL5 DIPK2B PDE1A ADAM19 MSR1 NES NT5E PPBP SAMD12 LZTS1 FBN2 CCDC102B CREB3L1 PLXDC1 CD84 MRC1 HLA-DMA MMD MMP1 TGFB1 FOXL1 SLC18B1 HMCN1 GLRX ITGA4 IFIT1 CTSS NOTCH3 SNX10 EMP1 MANSC1 SIRPB1 TSPAN18 FAM20B TEK SLAMF6 FMOD AOC3 SEMA6B COL14A1 ANOS1 ITIH5 PRKX ARHGEF26 LACC1 WNT5A BST1 CNTNAP1 HSD17B14 CYRIA VEPH1 ACVR2A CD74 APOC1 SNX25 PDLIM7 DCSTAMP PLEK CLIC2 MBOAT1 CCR1 EFNB1 SPMIP4 CD163 CITED2 SCFD2 EDNRB KCNE4 TIAM2 BDNF MXRA5 TET1 SLC7A2 RASD1 HEYL GGT5 EDNRA CPA4 SAT1 DOCK4 C1QA PLAUR MMP3 RHOJ KRTAP20-1 EGR1 MGAT4A HS3ST2 KPNA2 SOCS3 SLAMF8 IL10RA ADGRG6 COL6A3 SERPINA1 POLH CXCL5 SLC22A3 BCL2 KIF13B TGFB3 SLC16A10 CD109

Column: 13287_2019_1370_MOESM2_ESM.xlsx-P0-Gene_Symbol
Caption: serially expanded in pHPL or FBS from P0 to P5. We found that 185, **2**  Up- and downregulated gene list for ASCs serially expanded in FBS and pHPL. Complete list of up- and downregulated genes for ASCs serially expanded in pHPL or FBS (P0 – P5). This data relates to Fig. 1. (XLSX 193 kb)
Genes (224): NT5E TNS3 NPR3 FMO1 RUBCNL STC2 RIPOR2 ANPEP CAP2 CLU CXCL5 GLDN AMPH MARCHF3 MT1A ZSWIM4 IL6ST CDH2 ADAMTS1 ADCY3 FBN2 ATP2B4 CCN5 NPY1R MN1 TET1 FST THBS2 ATP1B1 KCNJ15 KCNT2 PRG2 CDH13 ITGA1 SLC22A3 CDC25B HECW2 C3orf80 SOS1 CDKN2C LRRN4CL FMN1 OMG CCN4 HEY2 TNFRSF9 TRIB2 P4HA2 NOX4 EFNA5 INAFM2 FAXDC2 PDK4 FLT1 LGI2 LOXL2 ADAM19 SQOR CALHM5 ENPP5 SKIL WNT2 PDCD1LG2 SERPINB3 CLIC3 S100A4 FBLN1 ENPP2 SPR FMO4 EDIL3 SNED1 INA FRAS1 GLI2 TIPE3 SFRP2 COL21A1 OGN TGFBI TIMP3 LXN ADD3 SERPINB7 SLC38A1 CMKLR2 KLHDC7B PTPRN SEL1L3 PDGFRL VIT PLAAT4 TPM1 OLFML1 ITGA11 ENO2 EDNRA APOBEC3D PDGFRA DTNA DBP LVRN TRIM7 FNDC4 CCL3L3 TJP2 COL14A1 ADGRD1 OSR1 RIPOR3 CD200 ADAMTS15 ZNF184 NR4A3 MT1X CH25H SRPX RARRES1 WWC2 RALGPS2 SLC16A3 NTN4 C5orf46 PLTP ATP10A FAM180A NALCN TLE1 ACTA2 ABHD17C SEMA3D MS4A7 MT1M ANOS1 PKNOX2 CAPN6 RXFP1 SOCS3 ZFP36L2 IGFBP7 ADM ATP9A GEM CHRDL1 NUDT3 APOD PRKAB2 LRRK2 OSR2 HMGA1 MXRA7 CD36 PPL CLYBL CLIC2 SVEP1 CXCL12 LOXL3 MMD NSUN6 ABCA6 ABCA9 RNF152 LGR4 DAB1 DPP4 SCG5 TES ADAM33 MT1G HSPA13 TLR3 CRLF1 GPRC5B CRABP2 JADE2 PLOD2 OLFML2A PTGFR EEPD1 CCDC69 MMP16 MAP3K2 IGFBP3 COMP VLDLR TNFRSF11B WEE1 RHOJ KCNH1 STEAP4 IGFBP6 XAF1 EGFL6 SGCG CTSK BMP6 AOX1 FGF2 STAC CYB5A PRELP ADGRF5 BHLHE41 TNXB PIEZO2 LIPG COL11A1 ZFP36 SLC6A15 PLXNA2 SLC2A1 CCBE1 ESM1 TNFSF4 KLF7 TSPAN2 AMIGO2 PRXL2C FAM20A EBF2 PPP1R3C CEMIP CFAP69

Column: 13287_2019_1370_MOESM2_ESM.xlsx-P1-Gene_Symbol
Genes (510): OMD CRIM1 MGLL ABCC9 TMEM130 NCAPH AHNAK2 SLC2A1 NLRP10 CAP2 MOV10 SERPINB7 SGMS2 STC1 MPC2 NRCAM ZNF610 MYH2 EMP2 CENPE F13A1 IGDCC4 FANCI PI16 EDN1 MILR1 TNFSF10 ZNF467 ITGBL1 STARD5 DAG1 SPTBN1 THOC6 FAM241A ASPN C1QA PKP2 SYPL2 MFAP2 NPTN HSPA2 CD59 MYOCD NCEH1 MKI67 MCM10 SULF1 POLH CYGB COMP HAPLN3 BNC2 ATP10D NIPAL3 SPOCK1 NYNRIN RNF144B ST6GALNAC2 ANXA3 PTGES NHSL2 ITGA4 TM4SF1 EMILIN1 HLA-DRB1 CYP1B1 TBX3 IL6 MTMR10 DENND2A DHRS7B COL15A1 KRTAP2-3 COBLL1 RTKN2 EZR CALHM5 VSIR TNFRSF11B SCUBE3 MYOZ2 AFF3 TPD52L1 SHISA3 LRRC8D MGARP CCNA2 COX7A1 IGFBP5 HEBP1 MET C11orf87 PDZRN3 SGCG OSTM1 MCC ICMT ANKRD6 TPX2 RNF180 ABCA2 CLIC2 SPAG5 HLA-DRA FAM180A FADS3 SMURF2 SEL1L3 IL18 SLC4A4 SLCO2A1 FAIM2 FBLN1 GABRA5 SLIT3 KPNA2 FNDC1 STC2 SNX25 PRC1 CTSK FMO1 MID1 SLC6A6 ARSK TMEM119 HEATR5A CADPS2 SFRP4 IL1A HACD1 CTHRC1 FAM174A PTGIS C1orf198 SYT7 TICRR TOP2A PPIF USP53 FLOT1 DIAPH3 TSPAN5 GREM2 LCTL CFAP69 FLG PDIA5 PLCB4 CSRP2 PCBP3 ADAMTS4 CCL2 NFATC4 CFI RHOJ SLC71A1 MELK HSPB7 ITPK1 CNN1 FIBIN HPS5 SFRP1 BAZ1A MARCHF4 BST1 CNKSR2 MXRA5 CHST3 ADCY4 TNFRSF10D SCG5 SLC29A1 ANLN RIPOR2 HEG1 UPK1A TNFSF4 ASPM IFNE MME IL1B ARSB CRISPLD2 STS THRB KCTD20 KRTAP1-5 GPC3 ADAMTS7 CDH8 ADAMTS5 MPP7 NALF1 MAGED2 SYNGR2 S1PR2 MYBL1 LAMB1 STMN2 ERCC6 SYT15 LGALSL HJURP KRT14 TINAGL1 STEAP1 DTL HS6ST1 PRKX ADAMTS1 NTRK3 RRAGD SLC35F2 HSD17B6 SBSPON PLXNA2 CACNB4 NRK DCHS1 TNC METTL24 ASAP2 MAOA PKD2 PAPPA2 SLC24A3 LMO7 FAM20A CLIC3 CRIP2 KCTD16 EPDR1 KCND3 DLGAP5 ARMCX4 CRABP2 FMN2 MXRA7 ADAM33 TTC9 IL1RAPL2 CDH13 COLEC12 BUB1 FAM20B SSTR1 INAFM1 EDIL3 PPP2R3A LENG8 OGN PEG10 FBL SORT1 COL4A2 TXNRD1 CEP95 CEMIP CTNNAL1 ESCO2 ENPP4 CHRNA5 CRYAB PDGFRA HTR2A ITGB3 CABLES1 TNXB BOK PPP1R3C LYN HAPLN1 PODXL TMEM245 NSUN6 ZNF138 NID2 JAG1 PALM ITGA10 EVA1C ADGRF5 EGFL6 MKX PDE5A SRSF1 FBN2 CD14 CCND1 CPEB2 NTRK2 B4GALT4 LIMS2 KIRREL3 GPNMB HIC1 FNIP2 FAM111B CD200 TBC1D2 KCNJ15 NALCN IFI44 GAREM1 SLC25A4 GFRA1 SRGN SDC2 RNASE6 DAB1 RNF11 MALL ALDH7A1 OLR1 B3GALT2 PAPSS2 SYNPO2 NAV3 RBM24 FOXP2 LAMA4 MAP6 ID4 IL32 GCNT4 SLC6A15 PHACTR2 LAMP3 MAP3K1 GPRC5A WWC3 BHLHE41 GATA6 RGS7BP LHX8 FGF9 PTPRB DSG2 PTPRJ DEPTOR PTGFR ZNF367 SASS6 F2RL1 DRD1 ANPEP RNF144A IGFBP7 RCAN3 PCOLCE MYL12A PIEZO2 CPM FST COL6A3 KIF11 BRINP1 GLRX ALCAM TYROBP MFGE8 EPSTI1 NR3C2 SRPX SEMA5A PDCD1LG2 NES SLFN11 PIM1 MAN1A1 CDCP1 IRAG1 LEP GULP1 ANGPTL1 COL4A1 DAGLB RDH10 QPRT DOCK10 ADAM12 LYPD6 EFNA5 MEGF6 WNT4 TGM2 KCNK6 OXTR CAVIN2 PPP1R14A TRERF1 RAPH1 INKA2 HMCN1 BAMBI NCAM2 IFT80 SLC44A2 ITGA3 IFI44L NTN4 AK4 RIPOR3 LBR DEPP1 OLFML2B TIMP3 KATNAL1 N4BP2 SERPINE2 KIF20A AARD LCLAT1 CD109 GALNT12 CCNE2 ICAM1 PTK2B ANKRD37 SEMA3C TMC3 UCHL1 HAGH RUNX2 AGTR1 DTNA PLPP4 KRT18 GABRE COL6A2 PRR15 MCM8 XPNPEP2 LIMCH1 DPP4 ALPL CEP55 SERPINF1 KLHDC7B CYB5R3 DNM1 APCDD1 TEAD2 MT1A PRSS23 IGFBPL1 NTNG1 EYA1 ANKRD1 SAMD12 CDH6 TIPE3 OSBPL8 INAFM2 KIT GNL3 SLC46A3 OLFML3 DKK1 EFNB2 GLI3 CD163L1 CD180 SPON1 CXCL12 DDR1 IRS2 ENG TEK SORBS2 EGR3 CRLF1 VEPH1 VPS13A DMD PDGFD EPHA2 SRPX2 NCKAP5 MGAT5 FSTL3 DGAT2 FAABTP LTBP1 FZD4 MGP BABAM2 NFASC ADH1B STEAP2 GUCY1B1 NOTCH3 PDE1C JAM2 ANKRD30B PGM1 ZNF608 ITGA6 BCHE FKBP5 PLXDC1 CDH1 SOBP KRT34 GRAMD2B IL10RA CKAP2L FUCA1

Column: 13287_2019_1370_MOESM2_ESM.xlsx-P2-Gene_Symbol
Genes (1166): RASA4 GCNT4 NUP37 POGLUT2 COL12A1 NCAM2 PCDH1 MMP1 ZNF704 TLR3 CYGB IL26 NFASC FCGRT PRIM2 ITGA10 PLXDC2 FANCD2 DONSON USP53 SEC16B CENPO SPRY1 ANPEP IDUA GNG11 IFI44L ADGRL4 SACS STIL GDF15 ADAMTS5 AURKB KIT HSPG2 ITGA6 PPAT PTPRB IFIT2 DEPDC1B RHOD DNM1 CA12 PLXDC1 PPP2R3A FGL2 IFT25 ANP32E SPDL1 SEMA3C RRAS INSYN2B GPRC5A MAP3K4 ADAM19 H2AC17 PLBD2 APBB1IP TRMT10A PKP2 SERPINF1 LRP10 PLK1 LCTL SCUBE3 DMPK MARCHF4 HACD4 MRPL39 GDF5 PCDHB16 UTP11 MFGE8 FMN2 ATF5 DZIP3 CFI SLC6A15 DTNA AFAP1 DPP7 BMPER ABCC3 GUCY1B1 CMKLR2 PSAP HMGN2 LYZ LTBP3 CHST3 BNC2 NETO2 PAK1IP1 CTIF RNASEH2A TSPAN5 SEMA3B FBN2 EVA1C CRLF1 PAICS CDH8 PAWR RFC5 ADAMTS7 CARNMT1 TAF5 ADGRF5 FANCM RNF144B NPTN CCDC88A MCM5 MASP1 POLQ CHI3L1 AMD1 PDCD1LG2 STK26 CLGN WWC1 UPK1A ANKRD1 FUCA1 GLIPR2 JMJD8 PNMA2 EYA1 ARHGAP42 CHRDL2 USP16 AIM2 FAM241A UCHL1 ADAMTSL5 H2BC3 PARP1 SHISA4 EDN1 MAMDC2 BOK PDGFC ERI2 FKBP5 NKTR MIS18A PI4K2B GPRC5B FOXD4 PTMA RPS2 ABHD4 AFF3 OMD SPIN4 ZNF429 PDE1C SAMD12 TMEM178B FST NAALADL2 CPE GATA6 FANK1 MAGED2 SMIM3 UCHL3 KANK1 TIMM21 SPAG5 C18orf54 ADAM12 MYOZ2 NHSL2 TP53INP2 FIBIN FNDC1 PKD2 SYT15 RPL22L1 CPSF3 SMOC2 ANKRD36B GNL3 CUX1 FUS HSPA2 MAF RPF2 AARD UBASH3B NUFIP1 BAMBI TAF9B TICRR SUPT20H SSTR1 HAUS1 SMC4 RRM1 GFRA1 SMC2 MFAP5 CKAP2L LAMB1 GLCE RFC2 CDC45 CYBRD1 SGCG DOCK4 RCAN2 MAD2L1 WDR36 RFC3 CALHM5 LRATD2 SCN9A MAGED4 DAPK1 ADRA2A SMAD6 DMC1 MYH1 EBPL H1-4 H2AC14 TM6SF2 TRAP1 TAF1D AVPI1 OGN ANXA3 PSMD2 MMD CTSF PDS5B CCN4 MAP3K1 QSOX1 AURKA COMP HNRNPLL C1orf198 CRISPLD2 NIPAL3 HLX CSTF3 POPDC3 INTS7 ITGB3 APOO NPC2 VMP1 NCKAP5 POT1 KIF15 TES SLIT3 AQP1 CDCA2 RNF144A NRK TENM4 MRPL1 CDH6 MAGOHB CSE1L FOXM1 CSF2RB NLGN1 TMC3 TIMP2 MID1 IGFBP5 CAD PEG10 DOCK10 ITGA8 KIFC1 INAFM2 CHEK1 LMO7 SCFD2 KRT14 EXO1 IGFBP7 SFRP2 NOP56 SNX5 GAS2L3 DENND2A NEK2 KRTAP1-5 ZDHHC1 PTX3 IL18 GPNMB SLC39A8 CWC27 PODXL TNFRSF11B KNL1 BUB1 ABCA9 TFB1M FADS3 BCCIP ZNF462 SERPINB2 PAFAH1B3 MAGED4B EXOSC8 CIP2A TTC9 CYP1B1 LACC1 NCBP1 UTP20 C5orf34 TWIST2 LRRC8B CELF2 STEAP4 SVEP1 CNN1 BLM CDK17 C1QC CYP2U1 INTS4 DKK1 FANCI PTBP2 SVIL MPHOSPH9 MCUB RFC1 FANCL TRAPPC3L PDE5A CEP83 SGO1 ITGA3 TYROBP CENPU SLC46A3 H3C7 NT5C2 PODN DIS3 CDCA7L H1-1 PDIA4 WDHD1 CSF1 ANKH NDNF ARHGAP11B SKA3 PDGFRA ABCE1 LMNB1 HAGH NASP IKBIP CENPN SNX33 PSPC1 PLEKHO2 MELTF SLC1A1 TUBD1 ARL4D ANTXR2 EPSTI1 BMAL2 ELN CAMK1D KLHDC7B IL1B CENPK ELAPOR2 METTL24 SMS MBNL3 HELB H2BC15 MDGA1 DCPS RDH10 CCNB2 FZD2 BRCA2 COL11A1 ENPEP PRIM1 GEMIN2 ZBTB47 H2BC13 ZNF644 GLI3 ITIH5 LAPTM5 SERPING1 DEPDC1 ABCA2 EMP2 IFT88 POLE2 TRIM6 RASA4B TNFAIP2 FLI1 ADAMTS4 PPP1R14A MANSC1 PCDHB3 DEPP1 ANXA8 KIF26B CLIP4 ARHGAP11A HSPA1A MTIF2 HAT1 GPR180 TNC TOP2A MCM6 EPDR1 NRCAM SLC35F2 SRGN MAP2K3 HNRNPM ICAM1 OPN3 LBH GRAMD2B NEK7 TBC1D2 HSBP1L1 CIAO2A NET1 LAPTM4B COL4A1 PLK4 ROR1 CNKSR2 PRMT3 FZD8 TGFBR1 STARD5 PTGER3 PALM GINS1 ERCC6 PRSS23 PRNP KLF2 STMN2 FGD5 KCTD16 ALPL MPEG1 LPXN EDIL3 TBC1D8B DNAJC2 ARMH4 SPON1 LURAP1L PMP22 ABAT CRIM1 RHOJ PCDH9 CIT CTSK EME1 MAN2B2 EZH2 CADPS2 PCLAF DCHS1 MYOM1 MYH2 PLA2G4A FRY ARHGAP23 DSG2 CDC25C AMPH ID4 PPL PRRX2 BUB1B ASF1A CD36 PRDM1 KIF2C BRIP1 DMRT2 KIAA0586 BTG2 LAMA4 TCEAL7 TCERG1 OLR1 SDHAF3 MSH2 NDC80 IFT80 WNT4 FAR2 FOXP2 CPAP GLRX SRPX DBF4 PPIP5K1 FBXO32 CD200 MRPL3 MME MYBL2 STAMBPL1 MARCHF2 TINAGL1 DARS2 NDC1 CABLES1 TPD52L1 EPHX1 H2AC8 FNDC10 HAS2 PRR15 PHACTR2 IGFBP6 TNXB FIGNL1 FRRS1 ELOVL4 G2E3 SLC27A3 PVR MYL12A TPX2 DSN1 H3C2 LYPD6 ZNF280C SLC27A1 COLEC12 C3 KCND3 CLIC2 SERPINE2 H2AC21 RADX HTR2A NPM3 CRABP2 PNPLA2 PMAIP1 DDX39A MCM4 CEMIP HLA-DRB1 ORC1 JAM2 GAB2 PIGZ NPY4R SYNGR2 SLC6A6 IFIT3 NCAPG2 ELP4 GREM2 IL13RA2 HSPB6 RIMS1 MIF4GD SOD3 PRKDC ARHGAP26 MFN1 SEMA3A LIMS2 FERMT1 TEK UBE2T ZWILCH NCAPD2 NEMP2 INSIG1 SBSPON DAAM1 ABLIM1 LGALSL CPM IGFBPL1 ROBO1 FGF9 HMMR HLA-DRB3 CLIC3 MATN3 C11orf87 USP1 FBL CD151 NATD1 TFPI2 H2AZ1 CKAP2 SLC25A4 CENPH DDAH2 SEMA3F NSD2 SPOCK1 CLSPN BORA IL6 PIEZO2 MKI67 THBD MCM7 NUP107 A2M SYNPO2 GAS7 PCSK5 OAS3 KIF18A STC2 SULF1 MEGF6 CYP11A1 CCT2 SOBP MYCT1 VRK1 SACK1D H2AC13 POLA1 FKBP11 PSMG1 APOLD1 INKA2 ATP9A MBOAT1 PTPRQ IBTK SLC38A6 CENPI NTRK2 PDE10A SFXN2 ARSB CENPP THBS3 TANC2 FMOD GALNT12 MAFK HEG1 IGIP CCDC18 FNIP2 CCNB1 ZNF608 RCHY1 BCHE PGM1 CDC50B ATP5F1A NAV2 MCTS2 TNFAIP1 ANKRD30B TFAM TMEM47 DOK6 HS3ST3A1 TIMELESS CDH13 BIRC5 ENOSF1 SSR3 ZMAT3 INTS13 H3-7 LTBP1 B3GALT2 H3C15 IRS2 CAVIN2 CDCA8 RIPK2 TM6SF1 AHNAK2 COQ3 UHRF1 LAMA1 SLCO2A1 DLGAP5 TMEM119 FLVCR1 GAS6 GAA POLA2 POLG2 ZGRF1 JUP SCARA3 RFC4 MAP6 ANTXR1 GRN FAM43A KIF4A CDK15 OSBPL6 RIPOR2 HAPLN1 DMD IGFBP4 MCM8 PGRMC1 CPA4 MCM3 ZNF610 RGS7BP ASAP2 POLR3G NUDT11 GLT8D2 SGMS2 MAMLD1 CDC6 ITGA2 FARSB SFRP4 RASGRP1 ATG4C GOLM1 MMP9 ITPK1 PLA2G15 STS PDE4DIP GLI1 SFRP1 RAD51AP1 NLRP10 MMP3 PARPBP ADGRD1 NUSAP1 WDR76 TOP1 HNRNPDL KCND2 NR3C2 CKB CFB UTP18 HELLS DBP NUF2 COPZ2 GINS2 LBR ATP23 DEPTOR SEL1L3 SERAC1 PAPPA2 COA6 PBK DNMT1 RGS4 CCP110 PPIF NTNG1 IL1RAPL2 FGF5 TIMP3 HOXB2 TLR4 RAD51 F2RL1 TSPAN13 CH25H KRTAP2-3 MGME1 EMC10 NUP205 METRNL CCNF ABCC9 GXYLT2 PRR11 GUF1 RTN4IP1 CHPF SLIT2 MEX3B INTS2 CDCA7 SPC24 NTRK3 DAGLB EPHA2 MGP MMP16 GMNN KIF14 CENPE PRKX BZW2 CLEC3B WLS BMP4 TMEM38B FLG CDK1 STEAP1 SLC22A23 PXDC1 TCF19 SLC16A2 CUBN FOXO1 LGI2 MIPEP HEXA MED8 HAPLN3 RAD54B EML4 STOM BRINP1 SH2D4A MND1 PGAP1 OSBPL8 DHRS7B TNIP3 SORT1 FZD4 CALCOCO1 C1QBP TPRKB PTGIS NFXL1 TAF1A ENPP2 MT1A ACADL STEAP2 CDC20 USP13 MTHFD1 DNA2 FMO1 UBE2C POP1 MEDAG RTTN LHX8 PTGES NOTCH3 RAB8B NLN ANKRD37 XRCC4 TPCN1 MTBP PRKAA2 ARHGAP20 PLCD3 TTK GPSM2 MAN1A1 CACNB4 IFT81 SUSD6 PCNA NTN4 LRRCC1 SYTL2 IGDCC4 PPP1R3C PFAS AOX1 IRAG1 RNF41 LGR4 ACVR2A COX7A1 CCL11 PLA2G2A TBX3 SYPL2 HMCN1 COL6A3 FBLN2 LXN CHAF1B ADARB1 IL20RB PRELP LOXL3 LRIG1 FAABTP ENPP1 H2BC14 NEDD4 SPRYD3 NES MALL C2 GLS PUM3 MKX LRCH2 HLA-DRA PLSCR4 TSLIG3B RRM2 KCNJ15 KIF20A KIF20B BAZ1A NIPAL2 CAMK4 RPL7A CENPF FOXC1 H3C11 RPA3 PDLIM5 PRICKLE2 KRTAP1-1 RAPH1 DDR1 NRAS EPAS1 ST6GALNAC2 GTF3C6 GBP1 CEP128 CD14 PDE7B GINS4 CEP55 TNFSF4 HCN1 AIF1 ULK2 EIF5B SLC18B1 NPR3 ZNF93 TOPBP1 JAG1 PTPN2 RNF11 FGF7 ITGA11 SRPX2 PARD3B OLFM2 GXYLT1 BAALC ZNF267 GDPD5 HEBP1 TPRG1L OLFML3 STING1 MGARP SHCBP1 LRRN4CL GTSE1 MTCL3 ASPM PUS7L ADAMTS1 SKA1 NT5DC2 SSX2IP PI16 CTHRC1 KIF23 NOP58 TMEM59L C6orf132 CDKN3 RUMY4 HNRNPD IGFBP3 HPRT1 POLH MIS18BP1 ARL5B TENM2 CRYZ GTPBP10 TNFRSF9 DPYSL3 ATIC EFEMP1 GSG1 GALNT15 KCNK6 CCBE1 ANGPTL1 ZEB1 FZD7 NALCN NEIL3 CRYAB CDC7 CCDC34 FIRRM HASPIN CKS2 CTSD ATP10D TXNRD1 GSC ZNF724 CXCL5 IFIT1 NETO1 ZNHIT6 ARSA COL4A2 COL8A1 KIF11 MELK OLFML2B HSPB7 BMP6 CRIP2 MPHOSPH6 LAMB2 BST1 AIFM2 CENPW KRT34 ATAD2 FPR3 GEN1 DTYMK DHRS3 HAUS6 SLC1A3 OXTR ENG LIMCH1 NOG SINHCAF XG N4BP2 TRIP13 RUMY3 CENPV H1-5 MEST EHD3 PLA2G7 CNTLN GPR176 SMAP2 ITGBL1 PODNL1 BMPR1B NUP93 TACC3 PDIA5 OIP5 EMB RNF180 PRKAR2B TRERF1 IRS1 CCNA2 PTPN13 GLMN GABRA5 HIC1 MMS22L TYMS ANKRD6 MILR1 CDCP1 H4C4 LMOD1 TBC1D23 ILF3 KRT18 SERPINB9 SV2A PLXNA2 NCAPG ITGB8 ELK3 KNTC1 LEP LRRC40 NBN ALKBH8 ECT2 GPC4 CEP57L1 MCM10 SLC44A2 CFAP20DC CLN6 RUNX2 DDX46 CTSC EXOSC2 NCAPH SORBS2 CXCL6 MUC1 COL8A2 PCDHB14 SULF2 FSTL3 GPC1 CCND1 NUP155 MSH5 PTK2B RBL1 WDR75 H4C13 MPHOSPH10 LYN SLFN11 RAB39B CD59 VSIR PLAU TSPAN9 IFI44 PLEK2 DRAM1 UPF2 SLC25A32 SLC43A2 HMGB1 QPRT RFX8 THOC1 COL15A1

Column: 13287_2019_1370_MOESM2_ESM.xlsx-P3-Gene_Symbol
Genes (463): SORBS2 IGFBP6 LIFR OXTR MARCHF2 LIMS3 CBL SLC18B1 MAGED4 EMB EMILIN2 FBLN2 CPZ TPM1 FNIP2 SGMS2 HEBP1 LMBRD1 ABCA9 EDN1 ANK2 PEG10 CTHRC1 TINAGL1 CAVIN2 F2RL2 ENPP4 COL3A1 SINHCAF HOXB2 AFF3 ITPR3 RAPH1 KCND2 HCN1 CRLF1 EPAS1 PKP2 HSPA1B HSPA4L ATP9A SNED1 MIF4GD SMYD3 KIT PLA2G5 OLFML3 GRK5 SLC30A4 FUCA1 ITGA6 SERPINB9 EBF1 CFD ADAMTSL1 OSBPL8 SRPX2 CFAP107 AHNAK2 SIM1 HIC1 INSIG1 SVIL CEMIP PHACTR2 DEPP1 GCNT4 NTRK3 EPDR1 LURAP1L VTN FSCN1 C1orf198 FHL3 ANGPTL2 CABLES1 GULP1 TWIST2 A2M NTRK2 ANGPTL1 EPHX1 ORAI3 EPB41L4A ID4 BMP4 FAM20B ARL6IP5 PALM PRELP JAG1 CAMK2D RALA CYGB DCBLD1 LAMC1 FMN2 LRRN4CL CD36 CYTL1 FZD4 FST APCDD1L RHOJ SLC43A2 NOG BST1 MLLT11 PCOLCE2 LGR4 SYPL2 PLAAT3 GATA6 SOD3 DSEL GPRC5B AGTR1 MT1A MATN3 MEST PRUNE2 MAP3K1 FNDC1 HAPLN1 HAPLN3 PLSCR4 NPTN FHOD3 BRINP1 NOTCH3 CHPF COL4A1 N4BP2 SLC2A5 PTK2B ADAMTS6 SMOC2 ANKRD1 NRK SEMA3C ZNF608 SULF1 PDE1C SLC12A6 PDE10A PCDH9 POLH PLEKHO2 FOXD1 PTGIS GRAMD2B SYNE3 PCYOX1 SLC25A4 MYH1 ITGB8 STEAP1 SLC1A1 STMN2 EDIL3 GPRC5A TNXB MGARP SOD2 ROR1 SLC39A8 MEDAG TPD52L1 XG KCTD16 NCKAP5 PLPP3 NRAS SLIT3 SEMA5A PDLIM7 ASAP2 TNC EVA1C CACNB4 STEAP2 TNFAIP2 C2 SFRP4 DAPK1 COL4A2 NLGN1 BAMBI MYOZ2 CYBRD1 PLA2G2A COX7A1 TM4SF1 PCDHB4 NET1 RHOQ PCSK5 OCLN NPR3 SNAI1 PABPC1L HLX COL10A1 PITPNC1 DCLK1 BMPER LIMS2 PLXNA2 CYP2U1 AVPI1 HS3ST3A1 INAFM1 CRISPLD2 MYH2 CRYAB GNG11 MGP EGR2 TGFBR3 TBC1D2 IL1A CPNE2 MAP3K5 DSG2 SPRY1 IL6 AKAP12 PPP1R3C ABCA6 TTC9 AFAP1 CCL11 RDH10 EIF4EBP1 ZNF727 RASA4 MAP6 PRR15 RIPOR2 CRIM1 PPP2R3A DEPTOR PPL RAB23 IGF2R CNKSR2 LRRC8D CDH6 COMP FOXP2 CLEC2B FLT1 GREM2 ERCC6 LCTL IL7 ADD3 HSPB6 SPOCK1 SSTR1 DCHS1 NIPAL2 ADAM19 GFRA1 CEMIP2 LY96 SERPINB2 CAMK1D SUGP2 PCDHB13 PRNP ADAMTS7 SAMD9L BCHE TNFRSF9 NBEA DOCK4 MFGE8 NTN4 SMAD6 ALPL LGALSL MANSC1 ADAMTS5 BMP6 TNFRSF11B LTBP1 C3 DHRS7B ATP8B1 PLBD2 FGF9 CDH13 BMPR1B COBLL1 ZBTB20 RUNX2 DPYSL3 PLA2G4C ANTXR2 PLEKHA2 PKD2 SNRPA CENPV FGF7 MAGED4B NETO1 ARFGAP1 FRRS1 C11orf87 SAMD12 STEAP4 SLC14A1 ARHGAP20 RGS17 STARD4 SPECC1 HTR2A RIMS1 SORT1 LIMCH1 GALNT12 LACC1 ZNF93 PDGFC SPTBN1 SMURF2 ADAMTS1 PDE5A TMEM140 LBR SLC16A2 RNF180 HEG1 PARD3B IL1B IRAG1 SERPINI1 KIF26B EPSTI1 RASGRP1 NCOA7 COL15A1 RGS7BP MELTF ADM APBB1IP SHTN1 CD200 WNT2 ABI3BP USP53 BRD2 SECTM1 DOK6 PPP1R14A HSPB7 TNFSF4 MILR1 ST3GAL5 CD34 IFIT3 PTPRQ ATP10D ARHGAP29 TTYH3 GAS1 IL1RAPL2 ADAMTS15 AOX1 PTGES SVEP1 PTPRB ICAM1 GAS6 LMO7 AK3 STOM SBSPON MID1 SMPD1 RFLNB MAGED2 SLC6A6 GLI1 CSF1 PMP22 FBN1 FAABTP FRY ITGA8 VIT CD59 PI16 SIX4 CLEC3B CMKLR2 SPHK1 LYN MMP3 GDF15 GALNT16 SLC44A2 KCND3 CCDC69 CPA4 SNX9 DMD KBTBD7 SLC7A14 H3C11 RPS2 IGFBP7 HOXA9 DOCK11 PTBP2 ELN GLIPR2 DRAM1 CLIC3 ELAPOR2 SCN9A TXNRD1 DOCK10 ANKH STS QPRT CFB PAPPA2 TLR4 SYNPO2 WNT5A IFIT1 C17orf58 TBC1D8 TMEM119 MYCT1 NFASC SRGN FMOD ABCA8 ITGB3 PLCL1 IGFBP5 KRT14 GPAM LYPD6 IFIT2 SYNGR2 KLF9 TPM2 PDE3A FLG FEZ1 ADGRD1 ANTXR1 TEK ZNF704 ABLIM1 PTX3 SCD ANKRD37 DNM1
